Paper: PMC4352403
Gene lists read by software from the paper's tables and supplementary files (Rummagene). Names were converted to human gene symbols, whatever the organism studied; row order is not kept.

Column: v1.xml-Table_1-Abbreviation
Genes (13): FLT1, BMP6, BMP5, BGN, MMP13, IBSP, ABCG2, DSPP, DMP1, BMP2, BGLAP, RUNX2, NOTCH1
